Paper: PMC10658387
Source: Rummagene, which extracts columns of genes from supplementary tables. Genes are given as human symbols even where the study used another organism, and not in the table's order.

Column: main.nxml--Gene_mutation
Caption: EGFREGFR Del 19+EGFR L858REGFR UncommonKRASKRAS G12CKRAS OtherMETERBB2ALKRETROS1BRAF V600EBRAF OtherPIK3CANRASRAF1IDH2FGFR2
Genes (12): ALK, EGFR, ERBB2, FGFR2, IDH2, KRAS, MET, NRAS, PIK3CA, RAF1, RET, ROS1
